Gene lists read by software from the paper's tables and supplementary files (Rummagene). Names were converted to human gene symbols, whatever the organism studied; row order is not kept.

Genes (14): AFF2 ANKRD11 ANOS1 ASTN2 ATRX AUTS2 CACNA1C CAPRIN1 CHD8 CNTNAP2 DLGAP2 KCNQ2 SCN2A TENM1
Column: main.nxml--Gene
Caption: the time of its selection, for having a role in ASD is described in **Table 1**  List of 14 ASD Susceptibility Genes with Their Corresponding Functional Groupings, Transcript Levels in iPSCs, and Efficiency of TargetingANKRD11AUTS2ATRXCHD8AFF2 (FMR2)CAPRIN1CACNA1CKCNQ2SCN2AASTN2DLGAP2CNTNAP2TENM1 (ODZ1)ANOS1 (KAL1)

Genes (1344): A1BG ABAT ABCA1 ABCA3 ABCA5 ABCB6 ABCC9 ABCD1 ABCG1 ABHD11 ABHD14B ABHD2 ABHD4 ABL2 ABR ACADSB ACADVL ACAP1 ACBD7 ACKR3 ACOXL ACSM3 ACSS3 ACVR2B ADA ADAM19 ADAM9 ADAMTS1 ADAMTS10 ADAMTS8 ADCY5 ADCY6 ADCYAP1R1 ADGRG2 ADGRG6 ADHFE1 ADM ADM2 AGBL4 AGFG2 AGO4 AGPAT4 AHNAK AHSA1 AHSP AIFM2 AK5 AKNA AKT1S1 ALDH1A3 ALDH1L2 ALG10B ALG9 AMBP AMN1 AMT ANGPT1 ANKRD6 ANO1 ANO9 ANXA2 ANXA6 AP5B1 APBB1 APBB2 APH1B APOBEC3B APOBEC3F AQP3 ARHGAP10 ARHGAP18 ARHGAP26 ARHGAP42 ARHGAP9 ARHGEF10L ARHGEF25 ARID2 ARNT2 ARRDC2 ARSD ASCC1 ASGR1 ASH2L ASNS ASPH ASS1 ASTN1 ASXL1 ATF3 ATG4A ATN1 ATOSA ATP10A ATP11A ATP1A2 ATP2A3 ATP6V0E2 ATP8A2 ATP8B3 ATP9A ATRX AUTS2 AVEN B2M B3GALT5 B3GALT6 B3GNT7 B3GNT9 B4GALNT3 BACH2 BAG2 BAIAP2L1 BAMBI BBS2 BBS9 BCAN BCL6 BCL7A BET1L BEX5 BICDL1 BIK BLMH BLTP3A BMAL1 BMAL2 BMERB1 BMF BNC2 BNIP3 BNIPL BOC BORCS8 BPHL BRD9 BRME1 BTF3 BTG1 BTG2 BTN3A1 C16orf96 C19orf81 C19orf84 C1S C1orf210 C1orf54 C1orf94 C22orf15 C2CD4C C4orf36 C5orf58 C8orf58 C8orf88 CA11 CA12 CABLES1 CACNB3 CACNG7 CACNG8 CADM1 CADM3 CADM4 CADPS CALCA CALCOCO2 CALCRL CALD1 CAMK1D CAMK2N1 CAMKK2 CANT1 CAP2 CAPN12 CAPN13 CAPN2 CAPNS1 CARS1 CAV1 CAV2 CBFB CBLN1 CBX7 CCAR1 CCBE1 CCDC167 CCDC172 CCDC24 CCDC51 CCDC8 CCKBR CCL28 CCNB1IP1 CCNE2 CD109 CD4 CD47 CD55 CD74 CD82 CD9 CDC42EP1 CDC42EP4 CDH1 CDIN1 CDKN1A CDX4 CEBPD CEL CEP112 CEP15 CEP170B CEP72 CFAP418 CFAP68 CFTR CGNL1 CHAC1 CHD3 CHGA CHODL CHST10 CHST9 CISH CLDN1 CLDN10 CLDN3 CLGN CLK3 CLTCL1 CLYBL CNKSR3 CNN1 CNP CNTFR CNTNAP2 CNTNAP3 COL16A1 COL25A1 COL6A1 COMMD3 CORO2B COX20 CPE CPEB1 CPEB2 CPNE2 CPXM1 CRABP1 CRB2 CREG1 CRELD2 CREM CRIP2 CRISPLD2 CRTC3 CRYAB CRYL1 CRYM CSKMT CSRP1 CSTF3 CTH CTNNA2 CTNNB1 CTNNBIP1 CTNND2 CTRL CTSD CTSV CTTNBP2 CXCL5 CXCL6 CXXC5 CYB5A CYP1B1 CYP26A1 CYTH1 DBF4B DCHS1 DCTPP1 DCUN1D2 DDHD2 DDIT3 DDIT4 DDX25 DDX39B DECR2 DENND2A DENND2D DERA DERL3 DES DGAT2 DGKK DHRS12 DHRS2 DHX32 DHX34 DIAPH2 DIP2C DIXDC1 DLGAP1 DLL3 DMXL2 DNAAF3 DNAAF9 DNAJA4 DNALI1 DNASE2 DND1 DOCK11 DOCK3 DOK1 DPP10 DPP4 DPP6 DPP9 DPPA5 DPYSL5 DRC11 DRD4 DRG2 DSP DSTYK DTX3L DUSP15 DUSP22 DUSP8 DYNC2I1 ECRG4 EDA2R EDARADD EDEM1 EDNRB EFCAB10 EFHC1 EFNA1 EFNB1 EGF EGR1 EIF1AY EMILIN2 EML1 ENGASE ENPP4 ENTPD5 ENTPD6 ENTREP2 EPDR1 EPHA4 EPHB6 EPM2A EPOP EPS8 EPS8L1 EPS8L2 ERC2 ERVMER34-1 ESRP2 ESYT2 EXOC3L2 EXOG F2RL1 FAM107B FAM171A2 FAM171B FAM219A FAM227B FAM234B FAM241B FAM24B FAM78B FAR2 FARP1 FBF1 FBN2 FBP1 FBXL20 FBXW4 FDXR FEZ1 FGD1 FGD5 FHL1 FHOD1 FHOD3 FKBP4 FKBP7 FLNC FLVCR2 FLYWCH2 FN3K FNDC4 FNIP1 FNIP2 FOSL1 FOXH1 FOXO3 FOXP1 FOXP3 FOXRED2 FREM2 FRY FST FSTL1 FTSJ3 FUCA1 FUT1 FXYD6 FZD2 FZD5 FZD6 GAL3ST4 GALNS GALNT14 GALNT18 GAP43 GARIN1B GARIN5A GAS1 GAS6 GAS7 GBE1 GBGT1 GCLM GCNT1 GCNT2 GCNT4 GEMIN2 GFOD1 GJC3 GLB1L3 GLCE GLI3 GLI4 GLIPR1L1 GLIPR2 GLT1D1 GMPPB GNA12 GNB4 GOLPH3L GPC6 GPHN GPM6A GPNMB GPR137B GPR160 GPR176 GPRIN1 GPSM2 GPT2 GPX3 GPX8 GRB10 GRHL3 GRPEL2 GSN GSR GSTK1 GSTM1 GYG2 GYPC H1-2 H1-3 H1-5 H2AC11 H2AC13 H2AC15 H2AC16 H2AC6 H2AC8 H2BC11 H2BC12 H2BC15 H2BC17 H2BC18 H2BC21 H2BC5 H2BC9 H3C1 H3C10 H3C13 H3C2 H3C3 H3C4 H3C6 H3C8 H4C12 H4C16 H4C4 H4C5 H4C8 H4C9 HAPLN3 HCN4 HDAC5 HEBP1 HEG1 HEMK1 HERC2 HERC4 HES3 HEY1 HIP1R HLA-B HMGA1 HOMER2 HOMEZ HPSE HRH3 HRK HS3ST3B1 HSD17B14 HSF2 HSP90B1 HSPA1A HSPA1B HSPA5 HSPA8 HSPB1 HSPB2 HTATIP2 HTR2C HYOU1 ICOSLG ID2 IDH2 IER3 IFFO2 IFI35 IFI6 IFIT5 IFITM1 IFITM3 IFT88 IGDCC3 IGDCC4 IGFBP3 IGFBP4 IGSF1 IGSF3 IGSF5 IGSF8 IGSF9B IL20RB IL23A IL27RA IL4R IL6ST INHBA INHBE INO80D INPP4A INPP5B INSR INSYN1 IQANK1 IQSEC2 IRF2BPL IRS4 ISG15 ITGA6 ITGB5 ITGB8 ITPR3 ITPRIP IVNS1ABP IZUMO2 JAKMIP2 JAM2 JPH1 JUN KBTBD11 KCNC4 KCNH2 KCNN1 KCNS1 KCTD11 KCTD21 KDM6B KDM8 KDR KEL KHDC4 KIAA0040 KIF5C KLF15 KLHDC7A KLHL13 KLHL14 KLHL15 KLHL18 KLHL24 KLHL4 KLKB1 KLRG1 KLRG2 KMT2C KREMEN2 KRT7 KYAT3 L3HYPDH LAMC3 LAMP5 LAMTOR4 LARP7 LASP1 LBH LCK LCOR LCTL LEF1 LFNG LGALS3BP LGI2 LHFPL4 LHFPL6 LHX5 LIF LIMA1 LIMD2 LINGO2 LIPE LMAN2L LMBR1L LMCD1 LMLN LMNA LMO3 LOC728392 LPIN2 LPL LRFN5 LRIG1 LRIG3 LRRC4B LRRC56 LRRC69 LRRC8A LRRN2 LRTOMT LSAMP LSM11 LTBP1 LYSMD2 MAB21L3 MAF MAGEE1 MAGEL2 MALT1 MAMDC2 MAMDC4 MAML3 MAN1A1 MAN2A2 MANF MANSC1 MAOA MAP1LC3A MAP1LC3C MAP2 MAP3K12 MAP3K14 MAPK10 MAPK4 MARCKS MAT1A MBNL3 MCC MCF2L MCHR1 MCOLN3 ME1 MEGF10 MEIS3 MET MEX3B MFAP3L MFGE8 MFSD6 MGA MGARP MGAT4B MIDEAS MLLT11 MLLT3 MLLT6 MLXIPL MMP17 MMP9 MOB3B MOB3C MOCOS MOV10 MPPE1 MRGPRF MRM1 MRPL24 MSI2 MT1H MT1X MTHFD2 MTSS1 MX2 MXI1 MXRA7 MYB MYCBP2 MYH14 MYH2 MYLIP MYO1F MYO5B NAA38 NAAA NACAD NAT2 NBEA NBEAL2 NBPF15 NBPF3 NCAM1 NCAPG2 NCOA7 NCR3LG1 NDN NDUFS4 NEBL NECAB2 NEFH NFIB NFIC NFKB2 NFKBIZ NFS1 NGEF NHS NIBAN1 NID2 NIN NINL NIPSNAP2 NIT2 NKAPL NLRP12 NME4 NMI NOP56 NOS1AP NOTCH3 NPFFR2 NPR1 NPTX1 NPTX2 NQO1 NR4A1 NRK NRN1L NRP2 NRROS NRSN2 NRXN1 NSD2 NSFL1C NSG1 NT5C2 NT5C3B NTAQ1 NTM NUDT19 NUMBL NXPE3 NXPH2 OAT OCLN ODC1 ODF2 OGDHL OLFM1 OLFML2A OPTN OR2B6 OSBPL1A OXCT2 OXTR P2RX5 P3H2 PABPC3 PABPC4L PADI2 PALLD PALM3 PANX2 PAPLN PAQR5 PAQR6 PAQR8 PARM1 PARP12 PBXIP1 PCBP3 PCBP4 PCCB PCDH11X PCDHA1 PCDHA6 PCDHB12 PCDHB13 PCDHB14 PCDHB16 PCDHGA10 PCDHGA11 PCDHGA2 PCDHGA8 PCDHGB1 PCDHGB4 PCDHGB5 PCDHGB7 PCDHGC3 PCK2 PCOLCE PCP4 PCSK1 PDE8A PDGFB PDGFRA PDK3 PDLIM3 PEG3 PELI3 PELO PEX6 PF4 PGAP4 PHC2 PHF21B PHGDH PHKA1 PHLPP2 PIAS2 PID1 PIDD1 PIGB PIK3CD PIR PIWIL2 PKNOX2 PKP2 PKP3 PLA2G4C PLCG2 PLCL2 PLD3 PLD5 PLEKHA2 PLEKHA6 PLEKHG4 PLK2 PLP2 PLPP2 PMEL PMEPA1 PNMA6A PNPO POGLUT2 POLA2 POLR3D POLR3GL POMT1 POTEF POU3F4 POU6F2 PPIC PPM1F PPME1 PPP1R16B PPP1R17 PPP1R1A PPP1R1B PPP2R2C PRDM10 PREX1 PREX2 PRIMA1 PRKCA PRKCB PRKCG PRKCH PRKD2 PROB1 PROCA1 PRODH PROM2 PROSER2 PRPH2 PRR13 PRRX2 PRSS21 PRSS35 PRTG PRX PRXL2C PSAT1 PSD PSD3 PSEN2 PSMA1 PSMB8 PSMC1 PSMC2 PSMD11 PSMD3 PSPH PSTK PTGIS PTN PTPMT1 PTPRN PUDP PXYLP1 PYGL QRICH2 RAB12 RAB17 RAB37 RAB40B RABL2A RAC3 RAD54L2 RALGPS1 RARRES2 RASGRP2 RBBP8 RBFA RBFOX3 RBL1 RBM11 RBM19 RDH13 RDM1 REC8 REG1A RFLNB RFX3 RGS5 RGS7BP RHBDL3 RHEBL1 RHOBTB3 RHOH RHOU RIBC2 RIF1 RIGI RIMS2 RIMS3 RIPK2 RIPK4 RIPOR2 RND1 RNF125 RNF128 RNF150 RNF170 RNF187 RNF212 RNF213 RNFT2 ROBO1 ROM1 RORA RORB RPGRIP1L RPL22L1 RPS6KA2 RPS6KB1 RPSA2 RRAGB RSPO4 RUVBL1 RWDD2B RYR2 S100A13 S1PR1 SAFB SAFB2 SAMD14 SAMD4A SAMD4B SAMHD1 SAP18 SAP25 SAT1 SAYSD1 SBF2 SCARA3 SCCPDH SCG5 SCHIP1 SCN4B SDC1 SDC4 SDF2L1 SDK1 SDK2 SEC14L4 SEC14L5 SELENOP SEMA5B SEMG1 SERPINA5 SERPINB1 SERPINB4 SERPINF1 SERPINH1 SESN1 SESN2 SESTD1 SETD7 SEZ6 SFI1 SFMBT1 SFN SFRP1 SFXN5 SGSM2 SH2B3 SH2D2A SH3BP5 SH3GL2 SH3GL3 SH3KBP1 SHANK3 SHC2 SHISA3 SHISAL2B SHMT2 SIAH2 SIMC1 SLC15A3 SLC16A1 SLC16A10 SLC16A3 SLC18B1 SLC1A3 SLC22A3 SLC22A31 SLC23A2 SLC27A2 SLC27A6 SLC29A2 SLC2A14 SLC35D2 SLC35F5 SLC37A4 SLC38A6 SLC39A6 SLC43A1 SLC44A5 SLC4A2 SLC4A8 SLC66A2 SLC66A3 SLC6A15 SLC6A16 SLC6A8 SLC7A1 SLC7A3 SLC8A2 SLC8B1 SLC9A7 SLC9B2 SLCO4A1 SLITRK5 SLK SLTM SMAD7 SMARCA2 SMARCD3 SMIM14 SMIM19 SMYD3 SNAPC1 SNCG SNTA1 SNURF SNX24 SNX32 SNX7 SOAT1 SOBP SOCS2 SORBS2 SOWAHC SOX11 SOX12 SOX15 SOX8 SOX9 SP140L SPINK1 SPIRE2 SPP1 SPRED2 SPSB2 SRR SRRM3 SSBP2 SSH1 SSTR2 ST3GAL6 ST6GALNAC3 STAC2 STAG3 STC2 STEAP1 STEAP1B STK17B STMN2 STON2 SULF1 SULF2 SULT1A1 SULT4A1 SUMF2 SUN2 SURF2 SUSD3 SUSD4 SVIP SWI5 SYN3 SYNE2 SYNGR1 SYNJ2 SYNPO2 SYT2 SYT3 SYT7 SYT9 SYTL2 TAC1 TAC3 TACC1 TADA2B TAF12 TAF5 TANC2 TAP1 TAP2 TBC1D24 TBC1D8 TBCD TBKBP1 TBL1X TBL2 TCEAL7 TCERG1L TCF7L1 TCIRG1 TCP11L2 TCTA TEAD2 TEDC1 TEK TESC TET3 TEX264 TFR2 TGFB1I1 THBS4 THRAP3 THRB TIGD7 TIMP2 TLE4 TMC6 TMEM108 TMEM123 TMEM132D TMEM143 TMEM163 TMEM18 TMEM37 TMEM38B TMEM45A TMEM79 TMPRSS2 TMSB15A TMSB4Y TMT1A TMTC1 TNFRSF10C TNFRSF11A TNFRSF8 TNFSF11 TNNI3 TNNT1 TNNT2 TNRC18 TNRC6C TNS2 TOLLIP TOM1L1 TOR3A TPD52L1 TPRN TRAF2 TRAF3 TRAPPC9 TRIB2 TRIB3 TRIL TRIM22 TRIM6 TRMO TRMT11 TRPS1 TSACC TSC22D3 TSGA10IP TSPAN2 TSPAN3 TSPAN7 TSPO TSPOAP1 TTC19 TTC3 TTC38 TTC39A TTLL1 TUBB4B TXN TXNDC16 TXNIP TYSND1 UACA UBASH3B UBE2J1 UCP2 UGT3A1 UGT8 UHRF1 ULBP1 UNC79 UNKL UPK3B USO1 USP3 USP9X UVRAG VASH1 VCP VEGFA VGLL3 VIPR2 VLDLR VPS37B VSIG10L VSNL1 WDR41 WDR72 WFIKKN1 WFS1 WIF1 WIPF1 WIPF3 WLS WNT5A WWTR1 XCL1 XK XKR5 XPA XPNPEP1 YEATS4 YIPF1 ZBED11 ZBED3 ZBTB10 ZBTB22 ZC3H18 ZC3H3 ZCWPW1 ZDHHC22 ZFC3H1 ZFP28 ZFP30 ZFP36 ZFR2 ZHX1 ZKSCAN2 ZNF100 ZNF174 ZNF180 ZNF185 ZNF208 ZNF215 ZNF239 ZNF254 ZNF257 ZNF268 ZNF283 ZNF287 ZNF292 ZNF311 ZNF382 ZNF385D ZNF395 ZNF404 ZNF425 ZNF43 ZNF451 ZNF460 ZNF462 ZNF471 ZNF483 ZNF516 ZNF521 ZNF558 ZNF562 ZNF57 ZNF572 ZNF626 ZNF649 ZNF664 ZNF681 ZNF699 ZNF714 ZNF718 ZNF726 ZNF730 ZNF75A ZNF77 ZNF800 ZNF813 ZNF835 ZNF850 ZNF860 ZNF878 ZSCAN2 ZSWIM1 ZSWIM6
Column: mmc2.xlsx-AFF2_neuron_DEGs_GenesOnly-Table_S5_Lists_of_statistically_significant_differentially_expressed_gene_symbols_in_the_different_knockout_iPSC_lines_related_to_Figure_4
Caption: the different lists of differentially expressed genes (DEGs) in KO iPSCs compared with controls (**Table S5**)  Table S5. Lists of Statistically Significant Differentially Expressed Gene Symbols in the Different Knockout iPSC Lines, Related to Figure 4

Genes (67): ACTA2 AGAP4 ALDOC APOBEC3B APOL2 ARL17A AURKC CCZ1 CCZ1B CDH9 CDIN1 CHAC1 CHD8 CSRP1 CTSF DDIT4 DPF1 DPYSL5 ENC1 FAM156A FAM184A FUT8 GJC1 GPHRA GTF2H2 GTF2I H4C5 HDAC4 HEY2 KIAA1217 KRABD2 MAGEA2 MUC4 MX2 NCAM1 NDUFB7 NOMO1 NOMO2 NPIPA1 NPIPA5 NPIPB5 OLIG3 PIWIL2 PKNOX2 PNMA6A RPP21 RUMY2 SESN2 SIAH2 SOX9 SPATA18 SPP1 SYT4 THOC3 TMEM106C TMSB4Y TSPAN11 TXNIP TYMS UVRAG VAT1L VLDLR WIPF1 ZFP3 ZNF518B ZNF587B ZNG1A
Column: mmc2.xlsx-AFF2_neuron_DEGs_GenesOnly-Unnamed_1

Genes (210): ACTC1 ADGRA2 AFF2 AGAP4 AK2 ALDOC ALKBH3 AMIGO3 AMPH APOL2 AQP1 ARHGAP29 ARL17A ATP1A2 BCL3 BCL9L BHLHE40 BTBD17 C6orf141 CCDC141 CCDC8 CCKBR CCZ1 CCZ1B CDH13 CDH9 CDKN1A CH25H CHAC1 CNIH3 COXFA4L2 CR1L CRACD CRHBP CSNK2A3 CSRP1 CTHRC1 CTNND2 CXCL14 CXCL16 DISP1 DNAJC15 DOK4 DPF1 DPPA2 DPYSL5 DSEL EEPD1 EFNA1 EFNA3 EFR3A EGFLAM EGLN2 ELK3 ENO3 ENTPD2 EOGT EPAS1 ERF EXT1 FAM111A FAM156A FAT4 FEZ1 FEZF1 FLNC FMOD FTCD FURIN FUT8 FZD2 GABRP GATA2 GRB10 GRHL3 GRPR GTF2I HAND1 HAS2 HDAC4 HERC3 HEY2 HIVEP2 HMCN1 HPGD HSPA2 HTR1B IL11 IL6ST INKA1 ISL1 ITPRID2 ITPRIPL2 JADE2 JRK KAT2B KCNH2 KCNN1 KDM6B LHFPL6 LIX1L LRRC32 LRRN4 MAGEA4 MAP2 MAP3K13 MAP4K1 MCAM MN1 MTHFD1L MUC4 MYH14 NAE1 NAGS NEK9 NFKBID NIBAN1 NID2 NKD1 NLRP7 NOMO1 NOMO2 NPIPA1 NPIPA5 NPIPB5 NRK NRP1 NTS OC90 ODAD2 P4HA1 PARD3B PCDHA1 PCDHB10 PCDHB12 PCDHB16 PCDHGA2 PCTP PDE4A PDK1 PENK PER1 PHF19 PKIA PLAAT5 PLEKHH3 PLOD2 PLVAP PMP22 PNMA6A PPARGC1A PPIC PRICKLE1 PRRT1 PTPN14 RASGRF2 RHOBTB3 RHOC RSPO2 SAMD4A SATB2 SCN1B SCNN1G SERPINB4 SERPINB9 SESN2 SETD1B SH2B3 SHISAL1 SIPA1L2 SLC24A3 SORBS2 SP6 SPIN2A SPP1 SYT4 TBC1D23 TBL1Y TBX4 TCF7 TFPI TFPI2 THOC3 TMEM106C TMEM256 TMEM88 TMSB4Y TRIM58 TRIM61 TSHZ3 TXNIP UAP1L1 VAMP5 VAMP8 VAT1L VLDLR WDPCP WDR72 WNT3 WNT5A WNT8A ZBTB4 ZFP3 ZNF280D ZNF506 ZNF572 ZNF585B ZNF587B ZNF736 ZYG11A
Column: mmc2.xlsx-AFF2_neuron_DEGs_GenesOnly-Unnamed_2

Genes (206): AARS1 ABRAXAS1 ADM2 AHR AK2 ALKBH2 ALKBH3 ANKRD50 AP5B1 APBB3 ASTE1 ATP11B B3GNT2 BBS5 BLTP1 BLTP3B BMPR2 BOC BTBD17 C13orf42 CAB39L CARS1 CCDC102A CCNG2 CD46 CDC42EP1 CEBPB CHAC1 CHMP6 CMTM3 CMTM4 CPNE2 CREBRF DLEU7 DLGAP3 DMPK DNAJC15 DPF1 EDIL3 EIF4EBP1 ELAC1 ERRFI1 EXOC8 FAM20C FBLL1 FBXL3 FCHO2 FEZF1 FMNL3 FOS FOSB FOXRED2 FUT9 FXYD6 GAS6 GBGT1 GDA GDPGP1 GJC1 GLS GNAS GPC6 GPD1L GPT2 GRID2 HAPLN4 HARBI1 HECA HERC4 HHIPL1 HMGN4 HMOX1 ID2 ID4 IFFO2 IFT46 INHBE KCNC3 KCNJ2 KIT KLF10 KLHL15 KLHL24 KPNA5 LAMP5 LATS2 LEF1 LHFPL4 LIFR LINGO1 LIX1L LOC728743 LPCAT2 LUZP2 MAGEA4 MAT2A MBP MCAT MET MGAT4A MICB MMP17 MPP7 MX2 MYH14 NEK9 NLGN4Y NOS1AP NRK PABPC3 PABPC4L PCDH11Y PCDHA3 PDE5A PDP1 PDSS2 PELI1 PHYHIP PKIB PLA2G4C PLOD2 PNMA3 PNRC1 POLR3H PPM1E PPP1R10 PPP1R15B PPP1R1A PRRT3 PSPC1 RASGRP2 RGS17 RGS5 RIMS2 RNASE4 RORA RPRD1A SCAMP4 SCML1 SERTAD2 SLC1A5 SLC2A12 SLC2A13 SLC38A2 SLC38A4 SLC43A1 SLC6A15 SLC6A9 SLC7A1 SLC7A2 SLC7A5 SLTM SNAPC1 SNX30 SOCS5 SOWAHD SPIB SQSTM1 SRSF2 STK17B STK40 STON1 STRA6 STXBP5 SYNJ2 SYT1 SYT13 SYT4 TBL1Y TCAF1 TCF24 TEDC1 TENT5A TESC TIPARP TMEM185B TMEM200C TMSB4Y TNFAIP8 TOB1 TP53INP1 TRIM61 TRNP1 VPS37B WDR5B WDR72 YARS1 YPEL2 ZBTB34 ZFC3H1 ZNF121 ZNF239 ZNF248 ZNF280D ZNF292 ZNF311 ZNF43 ZNF493 ZNF585B ZNF605 ZNF710 ZNF736 ZNF737 ZNF747 ZNF777 ZNF850
Column: mmc2.xlsx-AFF2_neuron_DEGs_GenesOnly-Unnamed_3

Genes (54): AGAP4 ARL17A ASAP2 ATP6V1F CCDC125 CCDC141 CCZ1 CCZ1B CHAC1 CSRP1 CTSF DPYSL5 EOGT FAM156A FUT8 GABRP GPHRA GTF2H2 GTF2I H2AC6 HDX KCNQ2 LHX4 MAGEA2 MDGA2 MUC4 NDUFB7 NFKBID NOMO1 NOMO2 NOMO3 NPIPA1 NPIPA5 NPIPB5 NRCAM PIWIL2 PNMA6A RGS5 RIPOR2 RUMY2 SELENOP SERPINB4 SESN2 SPINK5 SYT4 SYTL2 TBC1D15 THOC3 TMEM106C TMSB4Y TVP23B ZNF726 ZNF850 ZSWIM9
Column: mmc2.xlsx-AFF2_neuron_DEGs_GenesOnly-Unnamed_4

Genes (1954): AACS AADAT AAK1 AARD ABCA2 ABCA3 ABCA5 ABCC5 ABHD14B ABHD5 ABR ABRACL ACACA ACAD11 ACAT2 ACBD4 ACLY ACOT1 ACOT13 ACOT2 ACRBP ACSF2 ACSL4 ACSM3 ACTA1 ACTN3 ADA ADAM19 ADAMTS15 ADAMTS16 ADAMTS2 ADAMTSL4 ADCY3 ADHFE1 ADI1 ADM ADPGK ADPRH ADRA2A ADRA2C ADSS1 AFAP1L1 AFAP1L2 AFG2A AFMID AFP AGAP4 AGBL5 AGFG2 AGO4 AGPAT3 AGPAT5 AGTRAP AHCYL2 AHNAK AIFM2 AIM2 AIP AJAP1 AJUBA AK4 AK5 AK7 AKAP14 AKAP8L AKIRIN2 AKNA ALDH16A1 ALDH1A3 ALOX5 ALPG ALS2CL AMACR AMIGO2 AMOTL1 AMOTL2 AMPH AMZ2 ANAPC16 ANAPC4 ANAPC7 ANG ANGPTL2 ANKDD1A ANKRD13B ANKRD17 ANKRD23 ANKRD49 ANKRD50 ANO4 ANOS1 ANP32E AP1S3 AP4B1 AP5S1 APELA AQP3 ARC ARFGAP3 ARFRP1 ARHGAP18 ARHGAP22 ARHGAP25 ARHGAP28 ARHGDIG ARHGEF35 ARHGEF40 ARHGEF5 ARID5A ARL10 ARL17A ARL2 ARMCX1 ARNT2 ARRDC1 ARRDC3 ARRDC4 ARSG ASAH1 ASF1B ASIC3 ASNS ASPHD2 ASS1 ASTN1 ASTN2 ASXL1 ASXL2 ATAD3B ATF5 ATF7IP2 ATG2B ATG4A ATG4B ATL1 ATOSB ATP10A ATP10D ATP1B2 ATP2A1 ATP2B1 ATP2B4 ATP2C2 ATP6V0D1 ATP6V1A ATP6V1H ATP7B ATP8A2 ATRAID ATXN1L ATXN2 AURKC AUTS2 B3GALT1 B3GALT6 B3GAT1 B3GLCT B3GNT2 B9D1 BACC1 BACE2 BAG1 BANP BAZ1A BAZ2B BBS2 BBS9 BCAM BCAS3 BCAS4 BCKDHA BCL11B BCL2L1 BCL6B BCL9L BEND7 BEX1 BID BIK BIRC6 BIVM BKGD BLM BLOC1S4 BLVRB BMAL1 BMAL2 BMP2 BMP7 BNIP3L BOC BORCS6 BRCA1 BRCA2 BRCC3 BRD10 BRD2 BRI3BP BRME1 BRPF1 BSCL2 BST2 BTBD17 BTBD2 BTBD9 BTG2 BTRC C11orf65 C13orf42 C14orf132 C14orf39 C16orf96 C18orf32 C19orf33 C1QL3 C1QTNF6 C1R C1orf116 C1orf216 C1orf226 C21orf58 C2CD3 C2CD4C C3 C6orf132 C7orf25 C8orf88 CA7 CAB39L CACNA1H CACNA2D2 CACNG7 CADM3 CALB1 CALD1 CAMK2D CAMK4 CAMKV CAND1 CANT1 CAPG CAPN12 CAPN15 CAPN6 CARHSP1 CARMIL2 CASP3 CASQ1 CASTOR1 CAVIN1 CBLC CBR3 CBX4 CBX7 CC2D1B CCBE1 CCDC102B CCDC142 CCDC169 CCDC18 CCDC77 CCDC8 CCDC85B CCHCR1 CCKBR CCNB1IP1 CCND1 CCNE2 CCP110 CCZ1 CCZ1B CD46 CD52 CD72 CDC14B CDC42EP5 CDH13 CDH9 CDK14 CDK16 CDK18 CDKL3 CDKN1A CDKN1C CDYL CEBPD CEBPZOS CELSR1 CEND1 CENPI CEP15 CEP162 CEP70 CERS4 CFAP20DC CFAP263 CFAP92 CFAP95 CFTR CGAS CHAC1 CHCHD4 CHCHD6 CHGA CHIC2 CHMP2A CHN1 CHP2 CHRM3 CHRNA5 CHRNB2 CHST2 CHST7 CIAO2B CIART CIDEB CILP2 CIMAP3 CIP2A CITED2 CKMT1A CKMT1B CKS1B CLCNKB CLDN19 CLDN4 CLGN CLIC6 CLMN CLTC CLTRN CLYBL CMPK1 CMTM4 CNDP2 CNGA1 CNIH2 CNPPD1 COBL COG7 COL21A1 COL22A1 COL2A1 COL5A2 COL9A3 COMMD4 COMMD9 COMTD1 COPS9 COQ5 CORO1A CORO2B COX6B2 CPAP CPEB4 CPNE2 CPNE9 CPS1 CPT1A CPZ CRABP2 CRAT CRB2 CRELD1 CRELD2 CRIP1 CRISPLD2 CRLF1 CRMP1 CRTAC1 CRTAP CRTC3 CRY2 CRYBB1 CRYBG3 CRYL1 CSKMT CSMD2 CSNK1E CSPP1 CSRNP1 CTCFL CTDSP2 CTSB CTSH CTTNBP2 CTTNBP2NL CTXN1 CUEDC2 CUL1 CUL7 CYB561A3 CYB5B CYB5R3 CYBA CYBRD1 CYGB CYP11A1 CYP26A1 CYP27A1 CYP27C1 CYP2B6 CYP4F22 CYP51A1 CYSTM1 CYYR1 DAAM1 DAB2 DAGLA DBI DBNL DCBLD2 DCHS1 DDB2 DDHD2 DDIT4 DDT DDX10 DDX11 DDX17 DDX46 DEF6 DENND1C DENND6A DEPDC1B DEPDC7 DEPP1 DEPTOR DERL3 DES DESI1 DFFB DGAT2 DGCR6 DGKA DGKK DHCR24 DHCR7 DHDH DHFR DHFR2 DHRS12 DHRS2 DHTKD1 DHX29 DHX40 DIP2B DKKL1 DLG2 DLGAP3 DLL1 DLL3 DMRTA1 DNA2 DNAAF11 DNAAF19 DNAAF9 DNAJB1 DNAJC13 DNAJC4 DNAJC7 DNASE1L1 DNHD1 DNPEP DOCK3 DOCK4 DOCK7 DOK3 DOK4 DOP1A DPEP1 DPEP3 DPF1 DPH6 DPM3 DPP7 DPPA3 DPYSL5 DRAM2 DRC11 DRC9 DSC2 DSE DTNA DTNB DTWD2 DTX4 DUSP14 DUSP15 DUSP2 DUSP5 DUT DYDC2 DYNC1I1 DYNC2H1 DYNC2I1 DYNLL1 DYNLRB1 E2F2 E2F3 ECEL1 ECH1 ECHDC2 ECPAS EDIL3 EEA1 EEF1A1 EEF1A2 EFHD1 EFNA1 EFNA3 EGFL6 EGFL7 EGLN2 EGR1 EGR2 EGR3 EGR4 EHBP1L1 EIF2D EIF4EBP1 EIF4EBP2 ELAC1 ELAVL2 ELF3 ELL2 ELOVL6 ELP4 EMD EMID1 EMILIN3 EML2 ENC1 ENO2 ENTPD2 ENTREP1 ENTREP2 EPB41L1 EPHA2 EPHA8 EPHB1 EPHX2 ERBB2 ERCC1 ESRRA ESYT2 ETFDH ETHE1 ETV1 ETV6 EXD3 EXOC3L2 EXOC4 EXOC6 EXTL2 EZH2 F12 F2RL1 F8A1 FA2H FABP5 FABP7 FADS1 FADS3 FAM111A FAM111B FAM117A FAM124B FAM156A FAM161A FAM167A FAM171B FAM184A FAM185A FAM193A FAM20C FAM219A FAM222A FAM228B FAM53B FAM53C FAM76A FAM86B1 FANCD2 FANCF FASN FAXDC2 FBLIM1 FBN2 FBXL12 FBXL14 FBXL15 FBXL16 FBXO2 FBXO36 FBXO42 FBXW4 FBXW8 FDPS FDXR FERMT1 FERMT3 FEZ2 FGD5 FGF11 FGF12 FGF2 FGFBP3 FGFR2 FGFR3 FGGY FHDC1 FHIP2B FHIT FHL2 FHOD3 FIBCD1 FILIP1 FKBP1B FKBP8 FLOT1 FLRT2 FNDC10 FOS FOSL1 FOSL2 FOXB1 FOXH1 FOXI3 FOXO3B FOXP1 FRAT2 FRMD4A FRZB FSD1L FUT2 FXYD1 FXYD5 FZD5 FZD6 FZD7 G0S2 GAA GAB2 GABRA3 GABRE GABRP GADD45B GALK1 GALNT12 GALNT16 GAMT GARIN5A GARNL3 GAS6 GATM GBA1 GBE1 GCHFR GCLC GDAP1 GDF15 GDF3 GDI1 GEMIN5 GEMIN6 GFOD2 GFRA1 GFY GHDC GJC3 GK GLB1L GLB1L2 GLB1L3 GLI2 GLIS2 GLP1R GLRX2 GLS2 GLUL GNAO1 GNG11 GNG2 GNG3 GNG4 GNG7 GNMT GOLIM4 GOLT1A GON4L GON7 GOPC GOT1 GPC2 GPD2 GPHRA GPLD1 GPM6B GPR108 GPR137C GPR153 GPR19 GPR63 GPRC5B GPRC5C GPRIN1 GRHL3 GRHPR GRIN2D GRINA GRIP2 GRK6 GRPR GSTA4 GSTO2 GSTT1 GTF2B GTF2H2 GTF2H2C_2 GTF2I GTPBP1 GUCA1A GUCA1B H1-0 H1-2 H2AC11 H2AC13 H2AC15 H2AC16 H2AC17 H2AC20 H2AC25 H2AC8 H2AZ1 H2BC12 H2BC5 H2BC9 H3C10 H3C13 H4C16 H4C8 H4C9 HACD4 HAPLN4 HAS2 HAS3 HAUS4 HAUS5 HAX1 HCFC1R1 HCK HCN3 HDAC4 HEATR5B HECTD2 HENMT1 HERC2 HES3 HEYL HHEX HIBADH HID1 HIF3A HILPDA HLA-E HLA-F HLTF HMCN2 HMGCL HMGCR HMGCS1 HMGN2 HNMT HNRNPD HNRNPDL HNRNPM HNRNPU HPDL HPN HPRT1 HPS3 HPS4 HPSE HRC HS1BP3 HS3ST2 HS3ST3A1 HSD11B1L HSD11B2 HSD17B14 HSD17B7 HSD17B8 HSD3B7 HSPA12A HSPA2 HSPA5 HTR1A HUNK HVCN1 HYKK ICA1 ICOSLG ID1 ID2 ID3 ID4 IDE IDI1 IFI27L2 IFI30 IFI35 IFIT5 IFITM1 IFT22 IFT54 IFT70A IFTAP IGF2BP2 IGF2R IGFBP2 IGFBP6 IGSF11 IGSF21 IGSF9 IKBKE IKZF2 IL11 IL17RA IL17RD IL20RB IL23A IL4R ILKAP IMMP2L INKA2 INSIG1 INTS6L INVS IPO8 IQGAP2 IRAG1 IRF2 IRGQ IRX2 ISG15 ITGA2B ITM2A IVNS1ABP IZUMO2 JAG1 JAG2 JAZF1 JDP2 JOSD2 JPH1 JRKL JUN JUNB KAT6A KAT6B KAT7 KATNAL1 KATNAL2 KCNA1 KCNH2 KCTD12 KDF1 KIAA0753 KIAA1328 KIF11 KIF17 KIF21A KIF24 KIF25 KIF3B KIRREL1 KITLG KIZ KLC3 KLF10 KLF11 KLF12 KLF13 KLF6 KLHDC9 KLHL15 KLHL21 KLHL4 KLK10 KLK6 KLK8 KNDC1 KNL1 KNSTRN KRABD2 KRT7 KXD1 L3HYPDH L3MBTL1 LAMA2 LAMA5 LAMP1 LAMP5 LARP4B LATS2 LBR LDHD LDLR LEAP2 LEPR LETM1 LGALS1 LGI4 LGR4 LHFPL2 LHFPL6 LHPP LIG1 LIMA1 LIPG LITAF LMCD1 LMF1 LMNB1 LMO3 LMO7 LPAR3 LRATD2 LRIF1 LRIG1 LRIG3 LRRC1 LRRC17 LRRC23 LRRC37A2 LRRC3B LRRC41 LRRC49 LRRC4B LRRCC1 LRRTM3 LSM11 LSS LTBP4 LUC7L LUZP1 LUZP2 LYNX1 LYPD1 LYRM9 LYSMD4 M1AP MACF1 MACROD1 MACROD2 MACROH2A1 MAD2L2 MADCAM1 MAFF MAGEA2 MAGEA4 MAGEE1 MAGEF1 MAML2 MAN1C1 MAN2B1 MAN2C1 MAP10 MAP1A MAP2K5 MAP3K1 MAP3K6 MAP4K1 MAP7D1 MAPK13 MAPK8IP2 MAPK8IP3 MAPRE3 MARK4 MARVELD1 MAT1A MB MBD5 MBLAC2 MBNL1 MBOAT1 MCC MCHR1 MCM9 MCUB MDFI MDGA2 MDH1B MDN1 MEF2B MEIOB MEIOC METRNL METTL22 METTL27 METTL5 METTL8 MEX3A MEX3C MFHAS1 MFNG MFSD1 MFSD6 MGMT MICOS10 MID1 MIDEAS MIDN MIEN1 MIF4GD MKRN2 MLF1 MLH3 MLKL MLLT11 MLXIPL MMAA MMP11 MMP14 MMP24 MNT MON1A MORN2 MOXD1 MPC1 MPP2 MPPED2 MPV17L MPZL3 MREG MRM1 MSANTD2 MSANTD3 MSI2 MSMO1 MSRB2 MSTO1 MT1G MT1X MTCL3 MTFMT MTG1 MTHFD1 MTMR1 MTMR10 MTSS1 MVB12A MVD MVK MVP MXI1 MXRA7 MYADM MYD88 MYL11 MYO15B MYO1B MYO1C MYO5B MYO5C MYORG MYOZ1 MYPOP MYRF N4BP3 NAALAD2 NAALADL1 NAB2 NACAD NAGA NAGK NAGPA NAP1L2 NAT9 NAV1 NBPF1 NCAM1 NCAPG NCBP3 NDN NDUFA7 NDUFAF7 NDUFB7 NEBL NECAB2 NECTIN2 NEFM NEK11 NELFCD NELFE NEMP2 NETO1 NEURL2 NEURL4 NFE2 NFIB NFKB1 NFKBID NFU1 NHERF2 NHSL3 NICOL1 NID1 NID2 NINJ1 NIPAL1 NIPSNAP1 NIPSNAP2 NKAIN4 NKD2 NLGN4X NME1 NMI NOMO1 NOMO2 NOMO3 NOP14 NOS1AP NOXA1 NPAS1 NPAS4 NPEPPS NPFFR2 NPHP4 NPIPA1 NPIPB3 NPIPB5 NPIPB9 NPR1 NPTX1 NPTXR NQO1 NR1D1 NR1D2 NR3C1 NR4A1 NRIP1 NRP2 NRXN2 NSF NSUN7 NT5M NTF4 NTS NUAK2 NUDT10 NUDT17 NUDT19 NUDT7 NUDT8 NUFIP2 OBI1 ODC1 OLFM1 OLFM2 OLFML3 OPCML OPLAH OPTN ORM2 OSMR OTX2 OVGP1 OVOL1 OXTR P4HA1 P4HA2 P4HTM PABPC3 PACC1 PACS2 PADI3 PAH PALM PALM3 PAN2 PANK1 PANX1 PAQR4 PARVA PARVB PC PCBP3 PCDH1 PCDH18 PCDH8 PCDHA10 PCDHA11 PCDHA12 PCDHB12 PCDHB16 PCDHB2 PCDHB3 PCDHB5 PCDHGB4 PCDHGB5 PCDHGC3 PCED1A PCIF1 PCK2 PCLAF PCNX4 PCSK1 PCSK4 PCSK5 PCSK7 PCSK9 PCYT1A PCYT1B PDE3B PDE4B PDE4DIP PDE6B PDGFB PDGFD PDLIM2 PDSS1 PEG10 PELI1 PER2 PER3 PERP PEX11G PEX26 PFAS PFKFB3 PFKL PGAM2 PGBD5 PGGHG PGM2 PGM2L1 PGPEP1 PHC2 PHGDH PHLDA2 PHLDA3 PHLDB2 PHLPP1 PHTF1 PHYH PHYHD1 PHYKPL PI4KA PIGL PIGW PIK3AP1 PIK3C3 PIK3R4 PIK3R5 PIM2 PIM3 PINLYP PIP5K1A PIP5K1B PITPNM3 PIWIL2 PKIA PKLR PKN3 PKP2 PLA2G3 PLA2G6 PLA2G7 PLAAT3 PLAAT4 PLAAT5 PLAGL2 PLAT PLCB1 PLCD1 PLCH1 PLEKHA6 PLEKHG4 PLEKHG5 PLEKHH2 PLEKHH3 PLEKHO2 PLK2 PLPP3 PLPP6 PMAIP1 PNCK PNMA6A PNMT PNPLA3 PNPLA4 PNRC1 PODXL POFUT2 POLA1 POLD4 POLR3GL POM121 POMT2 POP1 PORCN POU2F3 POU6F2 PPA1 PPDPF PPFIBP2 PPIC PPIP5K1 PPM1G PPM1J PPM1N PPP1R15B PPP1R17 PPP1R1C PPP1R3B PPP2R1B PRELID2 PRELID3A PREX2 PRIM2 PRKAB1 PRKACB PRKAR1B PRKCA PRKCB PRKCH PRKD1 PRKD3 PRKDC PRODH PROKR1 PROM2 PRPS2 PRRG1 PRRX2 PRSS35 PRSS8 PRTFDC1 PRX PSMB8 PSMB9 PSMC3IP PSME4 PTGR1 PTGR2 PTN PTPN5 PTPN9 PTPRN2 PTTG1 PUS1 PVALB PXDC1 PYCR1 PYDC1 PYROXD2 QRICH2 QTGAL R3HDM2 RAB11FIP1 RAB25 RAB27A RAB2B RAB32 RAB33A RAB37 RAB3IL1 RABL2A RABL2B RAD23A RAD51B RAD51D RAD52 RADX RALGPS1 RAMP2 RANBP2 RAPGEF5 RARRES2 RASEF RASGEF1B RASGRF2 RASSF2 RASSF4 RASSF7 RB1 RBM15 RBM19 RBM43 RBM47 RBMS1 RBP1 RBP7 RCAN1 RDM1 REEP2 REEP4 REEP6 RENBP RGS10 RHBDD1 RHBDL1 RHOD RHOH RHPN2 RIGI RILPL1 RIMS2 RIMS3 RIPK1 RMI1 RNASET2 RNF135 RNF144A RNF144B RNF145 RNF157 RNF187 RNF213 RNPEPL1 ROBO3 ROR1 RORB RPL12 RPL22L1 RPL27 RPL32 RPL36A RPL4 RPP21 RPP40 RPS11 RPS14 RPS16 RPS4Y1 RPS6KA2 RPS6KA5 RPS6KL1 RPUSD3 RRAGD RRAS RRM1 RRM2 RRP36 RSRC2 RTL5 RTN4R RTP1 RUBCNL RUMY2 RUSF1 RXYLT1 S100A1 S100A4 SACK1D SACK1F SALL1 SAP25 SARDH SAT1 SATB2 SAXO4 SCAPER SCD SCFD2 SCG3 SCGB3A2 SCMH1 SCN5A SCN9A SCNN1G SCRN2 SCRN3 SCUBE3 SCYL3 SDC1 SDF2L1 SDHAF4 SDK2 SEC24D SEC61G SELENOI SELENOM SELENON SELENOV SEMA3A SEMA3D SEMA5B SEMA6D SEMG1 SENP2 SEPHS1 SERP2 SERPINB9 SERPINI1 SERTAD1 SERTAD3 SESN2 SESTD1 SETD1B SETD4 SETD6 SEZ6 SFMBT1 SFMBT2 SFT2D2 SFT2D3 SFXN2 SFXN5 SGMS2 SH2D2A SH2D3C SH2D5 SH3BGR SH3BP4 SH3KBP1 SHARPIN SHC2 SHCBP1 SHISA4 SHISAL1 SIK2 SIL1 SIPA1L1 SIRT1 SIRT2 SIT1 SKA3 SKP2 SLAIN1 SLC12A2 SLC13A3 SLC13A4 SLC15A2 SLC15A4 SLC16A13 SLC16A5 SLC1A3 SLC20A1 SLC20A2 SLC22A15 SLC24A3 SLC25A14 SLC25A19 SLC25A37 SLC25A4 SLC25A44 SLC26A2 SLC27A1 SLC27A4 SLC27A5 SLC29A2 SLC2A6 SLC31A2 SLC35D2 SLC35E2B SLC35F2 SLC35G2 SLC38A10 SLC38A3 SLC38A5 SLC38A7 SLC39A8 SLC43A3 SLC44A3 SLC44A4 SLC46A1 SLC48A1 SLC52A3 SLC5A12 SLC66A3 SLC67A1 SLC6A8 SLC7A3 SLC7A8 SLC9A5 SLCO1A2 SLF2 SLTM SMAD1 SMIM1 SMIM14 SMIM19 SMIM24 SMOX SMPDL3A SMTN SMYD2 SNAI1 SNAI3 SNAPC1 SNAPC3 SNAPC5 SNPH SNTB2 SNX27 SNX7 SOBP SOCS4 SOD3 SORBS3 SOX15 SOX2 SOX21 SOX8 SP110 SP140L SPACA9 SPIB SPIN2A SPINK5 SPOCK2 SPPL2A SPRTN SPSB1 SPTSSB SQLE SRGAP3 SSBP2 SSH2 SSH3 ST3GAL2 ST3GAL3 ST3GAL4 ST6GAL2 ST6GALNAC3 ST7 ST8SIA3 STAG1 STAG3 STAMBPL1 STARD4 STEAP1 STIM1 STK10 STK17B STK38L STK39 STMN2 STMN3 STN1 STON1 STON2 STOX2 STX16 STX17 STX1A STX3 STX5 STX8 STYXL1 SUCLG2 SUGCT SULT2B1 SUMF2 SUSD2 SUSD5 SV2A SVIL SVOPL SYCE2 SYCP2L SYDE2 SYK SYN1 SYN3 SYNGR3 SYP SYPL2 SYT11 SYT12 SYT2 SYT4 SYT7 SYT9 SYTL1 TACR3 TAF5 TANC2 TAP1 TBC1D26 TBC1D5 TBCCD1 TBPL1 TBX6 TCEA2 TCEAL1 TCEAL5 TCFL5 TCL1B TCP10L TDRD5 TDRP TEAD3 TECPR2 TEF TEK TENM3 TENT5B TEX15 TEX30 TFAP2C TFR2 TGFBR2 TGIF1 THADA THBS1 THBS2 THBS3 THBS4 THNSL2 THOC3 THRB THSD4 TIGD1 TIMM17B TIMP4 TIPARP TJP3 TLCD5 TLE2 TLE5 TLE6 TLL2 TLNRD1 TM4SF18 TM6SF2 TM9SF4 TMBIM1 TMC4 TMC7 TMCC2 TMEFF2 TMEM129 TMEM130 TMEM134 TMEM141 TMEM161A TMEM163 TMEM169 TMEM177 TMEM179B TMEM190 TMEM219 TMEM220 TMEM234 TMEM250 TMEM256 TMEM38A TMEM41A TMEM42 TMEM51 TMEM54 TMEM59L TMEM63B TMEM64 TMEM8B TMEM91 TMEM97 TMLHE TMOD2 TMPRSS11E TMPRSS2 TMSB4Y TMT1A TMTC1 TMTC3 TNC TNFRSF10C TNFRSF12A TNFRSF8 TNIK TNMD TNNC1 TNNC2 TNNI3 TNNT1 TNS2 TNXB TOB1 TOB2 TOMM40L TP53BP1 TP53I3 TPD52L1 TPGS1 TPM1 TRAPPC6A TRDN TREX1 TRIB3 TRIL TRIM2 TRIM59 TRIM65 TRIM71 TRIM9 TRIP12 TRMO TRPC4 TRPM4 TSC22D3 TSEN15 TSLIG2 TSPAN18 TSPAN33 TSPAN4 TSPYL2 TSPYL4 TSTD1 TTC17 TTC3 TTC7B TTLL1 TTLL4 TTLL6 TTLL7 TTYH1 TUBA1A TUBA1B TUBB2A TUBB2B TUBB3 TUBG2 TUFT1 TVP23B TXNDC17 TXNIP UAP1L1 UBALD1 UBE2O UBE4B UBR3 UCHL3 UGGT1 ULK2 UNC13A UNC5A UNKL UPK1A UPRT UQCC1 UQCC2 USP18 USP3 USP51 USPL1 UTP20 UVSSA VAMP5 VANGL1 VARS1 VASN VAT1L VCAN VEGFA VEPH1 VGF VIPR2 VPS50 VSIG10 VWDE WASHC1 WASHC2C WASHC3 WASL WDR20 WDR35 WDR4 WDR54 WDR73 WDR77 WDR81 WDR86 WHRN WIPI1 WNK3 WNT5A WSCD1 WTIP WWTR1 XPO6 XRCC2 XRCC4 XXYLT1 YBX2 YIPF2 YPEL1 ZBTB7B ZC3H4 ZC3HAV1 ZC3HAV1L ZCCHC12 ZCRB1 ZDHHC22 ZDHHC6 ZFP2 ZFP36 ZFP57 ZFP62 ZFR2 ZFYVE1 ZFYVE26 ZIC3 ZKSCAN7 ZMAT5 ZMYND12 ZNF12 ZNF121 ZNF155 ZNF165 ZNF185 ZNF200 ZNF233 ZNF263 ZNF280C ZNF286A ZNF318 ZNF333 ZNF385C ZNF407 ZNF41 ZNF423 ZNF443 ZNF461 ZNF462 ZNF558 ZNF567 ZNF57 ZNF585A ZNF594 ZNF597 ZNF613 ZNF627 ZNF649 ZNF658 ZNF70 ZNF74 ZNF747 ZNF77 ZNF827 ZNF844 ZNF850 ZNF860 ZNFX1 ZNG1A ZNG1B ZNG1F ZSCAN10 ZW10 ZYG11B ZZEF1
Column: mmc2.xlsx-AFF2_neuron_DEGs_GenesOnly-Unnamed_5

Paper: PMC6235011 (part 1 of 2)
